Paper: PMC6206067
Source: Rummagene, which extracts columns of genes from supplementary tables. Genes are given as human symbols even where the study used another organism, and not in the table's order.

Column: 41598_2018_34333_MOESM7_ESM.xlsx-Sheet1-Comparative_cochlear_transcriptomics_of_echolocating_bats_provides_new_insights_into_different_nervous_activities_of_CF_bat_species
Caption: gene names and the sequences of their primer pairs are listed in Supplementary Table **S7**  Dataset 7
Genes (15): APOE ATP1B2 BPIFB1 COL1A1 FTL HMGB2 MBP POMC PTGDS RPL17 S100B SPARCL1 THY1 TPT1 TTR
